Source: Rummagene, which extracts columns of genes from supplementary tables. Genes are given as human symbols even where the study used another organism, and not in the table's order.

Genes (15): CCL2, CD63, CDKN1A, CTSD, CXCL1, GAA, HEXA, HPRT1, IGFBP3, IL6, LAMP1, LAMP2, LIF, MCOLN1, RB1
Column: 44318_2025_Article_371.nxml-Table_1-Genes

Paper: PMC11961731
